Paper: PMC9926461
Gene lists read by software from the paper's tables and supplementary files (Rummagene). Names were converted to human gene symbols, whatever the organism studied; row order is not kept.

Column: 42003_2023_4547_MOESM6_ESM.xlsx-1a_Upregulated_genes-Day_30_Spinner; 42003_2023_4547_MOESM5_ESM.xlsx-1a_Upregulated_genes-Day_30_Spinner
Caption: On the other hand, when tissue expression (TISSUE) enrichment of upregulated genes (Supplementary Data **3a**)  Supplementary Data 3
Genes (7): CDH2, TBR1, BCL11B, KLF4, TTR, FOXG1, PROX1

Column: 42003_2023_4547_MOESM6_ESM.xlsx-1a_Upregulated_genes-Day_30_O_shaker; 42003_2023_4547_MOESM5_ESM.xlsx-1a_Upregulated_genes-Day_30_O_shaker
Caption: On the other hand, when tissue expression (TISSUE) enrichment of upregulated genes (Supplementary Data **3a**)  Supplementary Data 3
Genes (9): GFAP, TTR, CDH2, KLF4, OLIG2, FOXG1, EGR2, BCL11B, MAP2

Column: 42003_2023_4547_MOESM6_ESM.xlsx-1a_Upregulated_genes-Day_30_RCCS; 42003_2023_4547_MOESM5_ESM.xlsx-1a_Upregulated_genes-Day_30_RCCS
Caption: On the other hand, when tissue expression (TISSUE) enrichment of upregulated genes (Supplementary Data **3a**)  Supplementary Data 3
Genes (7): MYC, BCL11B, RBFOX3, KLF4, NES, TTR, TUBB3

Column: 42003_2023_4547_MOESM6_ESM.xlsx-1a_Upregulated_genes-Day_30_M_platform; 42003_2023_4547_MOESM5_ESM.xlsx-1a_Upregulated_genes-Day_30_M_platform
Caption: On the other hand, when tissue expression (TISSUE) enrichment of upregulated genes (Supplementary Data **3a**)  Supplementary Data 3
Genes (12): EGR2, CDH2, PAX6, TUBB3, POU5F1, MBP, FOXG1, KLF4, TTR, MYC, PROX1, OLIG2

Column: 42003_2023_4547_MOESM6_ESM.xlsx-1a_Upregulated_genes-Day_60_Static; 42003_2023_4547_MOESM5_ESM.xlsx-1a_Upregulated_genes-Day_60_Static
Caption: On the other hand, when tissue expression (TISSUE) enrichment of upregulated genes (Supplementary Data **3a**)  Supplementary Data 3
Genes (7): TTR, KLF4, DLG4, CDH2, GFAP, MAP2, S100B

Column: 42003_2023_4547_MOESM6_ESM.xlsx-1a_Upregulated_genes-Day_60_Spinner; 42003_2023_4547_MOESM5_ESM.xlsx-1a_Upregulated_genes-Day_60_Spinner
Caption: On the other hand, when tissue expression (TISSUE) enrichment of upregulated genes (Supplementary Data **3a**)  Supplementary Data 3
Genes (11): MAP2, CDH2, MYC, PAX6, BCL11B, POU5F1, EGR2, NES, KLF4, RBFOX3, TTR

Column: 42003_2023_4547_MOESM6_ESM.xlsx-1a_Upregulated_genes-Day_60_O_shaker; 42003_2023_4547_MOESM5_ESM.xlsx-1a_Upregulated_genes-Day_60_O_shaker
Caption: On the other hand, when tissue expression (TISSUE) enrichment of upregulated genes (Supplementary Data **3a**)  Supplementary Data 3
Genes (15): TUBB3, MBP, RBFOX3, TTR, MYC, FOXG1, PAX6, EGR2, SOX2, POU5F1, CDH2, NES, BCL11B, MAP2, KLF4

Column: 42003_2023_4547_MOESM6_ESM.xlsx-1a_Upregulated_genes-Day_60_RCCS; 42003_2023_4547_MOESM5_ESM.xlsx-1a_Upregulated_genes-Day_60_RCCS
Caption: On the other hand, when tissue expression (TISSUE) enrichment of upregulated genes (Supplementary Data **3a**)  Supplementary Data 3
Genes (17): MBP, MAP2, S100B, TUBB3, OLIG2, MYC, CDH2, NES, TTR, KLF4, GFAP, POU5F1, FOXG1, BCL11B, EGR2, DLG4, RBFOX3

Column: 42003_2023_4547_MOESM6_ESM.xlsx-1a_Upregulated_genes-Day_60_M_platform; 42003_2023_4547_MOESM5_ESM.xlsx-1a_Upregulated_genes-Day_60_M_platform
Caption: On the other hand, when tissue expression (TISSUE) enrichment of upregulated genes (Supplementary Data **3a**)  Supplementary Data 3
Genes (6): TUBB3, MYC, CDH2, MAP2, RBFOX3, AIF1

Column: 42003_2023_4547_MOESM6_ESM.xlsx-1a_Upregulated_genes-Day_120_Static; 42003_2023_4547_MOESM5_ESM.xlsx-1a_Upregulated_genes-Day_120_Static
Caption: On the other hand, when tissue expression (TISSUE) enrichment of upregulated genes (Supplementary Data **3a**)  Supplementary Data 3
Genes (10): CDH2, NES, SOX2, MYC, TTR, KLF4, S100B, OLIG2, EGR2, MAP2

Column: 42003_2023_4547_MOESM6_ESM.xlsx-1a_Upregulated_genes-Day_120_Spinner; 42003_2023_4547_MOESM5_ESM.xlsx-1a_Upregulated_genes-Day_120_Spinner
Caption: On the other hand, when tissue expression (TISSUE) enrichment of upregulated genes (Supplementary Data **3a**)  Supplementary Data 3
Genes (13): TTR, PROX1, PAX6, SOX2, S100B, AIF1, CDH2, MYC, EGR2, KLF4, MAP2, NES, SOX1

Column: 42003_2023_4547_MOESM6_ESM.xlsx-1a_Upregulated_genes-Day_120_O_shaker; 42003_2023_4547_MOESM5_ESM.xlsx-1a_Upregulated_genes-Day_120_O_shaker
Caption: On the other hand, when tissue expression (TISSUE) enrichment of upregulated genes (Supplementary Data **3a**)  Supplementary Data 3
Genes (9): PROX1, AIF1, TTR, MAP2, OLIG2, MYC, SOX2, CDH2, SATB2

Column: 42003_2023_4547_MOESM6_ESM.xlsx-1a_Upregulated_genes-Day_120_RCCS; 42003_2023_4547_MOESM5_ESM.xlsx-1a_Upregulated_genes-Day_120_RCCS
Caption: On the other hand, when tissue expression (TISSUE) enrichment of upregulated genes (Supplementary Data **3a**)  Supplementary Data 3
Genes (13): NES, OLIG2, PROX1, KLF4, MYC, BCL11B, RBFOX3, MAP2, SATB2, CDH2, AIF1, FOXG1, TTR

Column: 42003_2023_4547_MOESM6_ESM.xlsx-1a_Upregulated_genes-Day_120_M_platform; 42003_2023_4547_MOESM5_ESM.xlsx-1a_Upregulated_genes-Day_120_M_platform
Caption: On the other hand, when tissue expression (TISSUE) enrichment of upregulated genes (Supplementary Data **3a**)  Supplementary Data 3
Genes (17): DLG4, KLF4, SATB2, MAP2, PROX1, BCL11B, EGR2, AIF1, MBP, NES, FOXG1, RBFOX3, OLIG2, TBR1, MYC, PAX6, S100B
